Paper: PMC10110524
Gene lists read by software from the paper's tables and supplementary files (Rummagene). Names were converted to human gene symbols, whatever the organism studied; row order is not kept.

Column: 41598_2023_33311_MOESM4_ESM.docx-13-Models
Caption: plots compared to the 4-ha plots (44.64 Mg ha−1 and 2.57 m) (Supplementary Table **S1**)  Supplementary Information 4
Genes (11): BBS9 C12orf57 C2 C3 C4A C5 C6 C7 C9 PLAC8 SUPT20H
